Paper: PMC5189935 (part 1 of 7)
Gene lists read by software from the paper's tables and supplementary files (Rummagene). Names were converted to human gene symbols, whatever the organism studied; row order is not kept.

Column: pmed.1002201.s013.xlsx-allSamples_amplification-11q14_1
Caption: HR−/HER2− samples in order to control for disease subtypes. Focal peaks are listed in **S4 Table**  Gistic2 results.(XLSX)  Click here for additional data file
Genes (5): RSF1 AAMDC AQP11 CLNS1A INTS4

Column: pmed.1002201.s013.xlsx-allSamples_amplification-17q12
Caption: HR−/HER2− samples in order to control for disease subtypes. Focal peaks are listed in **S4 Table**  Gistic2 results.(XLSX)  Click here for additional data file
Genes (11): STARD3 PNMT GRB7 PGAP3 IKZF3 MIEN1 TCAP NEUROD2 CDK12 PPP1R1B ERBB2

Column: pmed.1002201.s013.xlsx-allSamples_amplification-19q13_43; pmed.1002201.s013.xlsx-HR_HER2-_amplification-19q13_43; pmed.1002201.s013.xlsx-HR-HER2-_amplification-19q13_43
Caption: HR−/HER2− samples in order to control for disease subtypes. Focal peaks are listed in **S4 Table**  Gistic2 results.(XLSX)  Click here for additional data file
Genes (5): CHMP2A TRIM28 UBE2M ZBTB45 MZF1

Column: pmed.1002201.s013.xlsx-allSamples_amplification-11q13_2
Caption: HR−/HER2− samples in order to control for disease subtypes. Focal peaks are listed in **S4 Table**  Gistic2 results.(XLSX)  Click here for additional data file
Genes (23): NUDT8 PITPNM1 PTPRCAP CARNS1 CDK2AP2 PPP1CA SSH3 CABP4 GPR152 ANKRD13D TBC1D10C RAD9A POLD4 NDUFV1 AIP GSTP1 CABP2 CLCF1 KDM2A CORO1B TMEM134 RPS6KB2 GRK2

Column: pmed.1002201.s013.xlsx-allSamples_amplification-11p13
Caption: HR−/HER2− samples in order to control for disease subtypes. Focal peaks are listed in **S4 Table**  Gistic2 results.(XLSX)  Click here for additional data file
Genes (8): PAMR1 EHF CD44 SLC1A2 APIP ELF5 FJX1 PDHX

Column: pmed.1002201.s013.xlsx-allSamples_amplification-17q24_2; pmed.1002201.s013.xlsx-HR_HER2-_amplification-17q24_2
Caption: HR−/HER2− samples in order to control for disease subtypes. Focal peaks are listed in **S4 Table**  Gistic2 results.(XLSX)  Click here for additional data file
Genes (6): ABCA6 ABCA8 ABCA5 ABCA10 FAM20A ABCA9

Column: pmed.1002201.s013.xlsx-allSamples_amplification-17q21_33
Caption: HR−/HER2− samples in order to control for disease subtypes. Focal peaks are listed in **S4 Table**  Gistic2 results.(XLSX)  Click here for additional data file
Genes (11): COL1A1 DLX4 PPP1R9B XYLT2 PDK2 TAC4 TMEM92 SAMD14 SGCA DLX3 ITGA3

Column: pmed.1002201.s013.xlsx-allSamples_amplification-8q21_12; pmed.1002201.s013.xlsx-HR_HER2-_amplification-8q21_12
Caption: HR−/HER2− samples in order to control for disease subtypes. Focal peaks are listed in **S4 Table**  Gistic2 results.(XLSX)  Click here for additional data file
Genes (5): PEX2 ZC2HC1A IL7 PKIA STMN2

Column: pmed.1002201.s013.xlsx-allSamples_amplification-11p14_1; pmed.1002201.s013.xlsx-HR_HER2-_amplification-11p13
Caption: HR−/HER2− samples in order to control for disease subtypes. Focal peaks are listed in **S4 Table**  Gistic2 results.(XLSX)  Click here for additional data file
Genes (6): DCDC1 MPPED2 PAX6 IMMP1L ELP4 DNAJC24

Column: pmed.1002201.s013.xlsx-allSamples_amplification-1q32_1; pmed.1002201.s013.xlsx-HR_HER2-_amplification-1q32_1
Caption: HR−/HER2− samples in order to control for disease subtypes. Focal peaks are listed in **S4 Table**  Gistic2 results.(XLSX)  Click here for additional data file
Genes (8): TMEM183A BTG2 MYBPH CHI3L1 MYOG PPFIA4 CHIT1 ADORA1

Column: pmed.1002201.s013.xlsx-allSamples_amplification-1q22
Caption: HR−/HER2− samples in order to control for disease subtypes. Focal peaks are listed in **S4 Table**  Gistic2 results.(XLSX)  Click here for additional data file
Genes (26): MUC1 DPM3 THBS3 FLAD1 HCN3 DCST1 SHC1 EFNA4 KRTCAP2 EFNA3 EFNA1 ZBTB7B DCST2 TRIM46 PYGO2 LENEP SCAMP3 CLK2 ENTREP3 PBXIP1 ADAM15 SLC50A1 PMVK GBA1 CKS1B MTX1

Column: pmed.1002201.s013.xlsx-allSamples_amplification-1q23_3
Caption: HR−/HER2− samples in order to control for disease subtypes. Focal peaks are listed in **S4 Table**  Gistic2 results.(XLSX)  Click here for additional data file
Genes (6): HSD17B7 RGS5 RGS4 CCDC190 NUF2 PBX1

Column: pmed.1002201.s013.xlsx-allSamples_amplification-8q21_3
Caption: HR−/HER2− samples in order to control for disease subtypes. Focal peaks are listed in **S4 Table**  Gistic2 results.(XLSX)  Click here for additional data file
Genes (10): LRRC69 CALB1 RIPK2 DECR1 OSGIN2 NECAB1 TMEM64 OTUD6B NBN PIP4P2

Column: pmed.1002201.s013.xlsx-allSamples_amplification-12q15_1
Caption: HR−/HER2− samples in order to control for disease subtypes. Focal peaks are listed in **S4 Table**  Gistic2 results.(XLSX)  Click here for additional data file
Genes (6): DYRK2 CAND1 IL22 IL26 SAXO6 IFNG

Column: pmed.1002201.s013.xlsx-allSamples_amplification-5q35_3; pmed.1002201.s013.xlsx-HR_HER2-_amplification-5q35_3
Caption: HR−/HER2− samples in order to control for disease subtypes. Focal peaks are listed in **S4 Table**  Gistic2 results.(XLSX)  Click here for additional data file
Genes (17): LMAN2 DBN1 DOK3 PFN3 RAB24 F12 MXD3 GRK6 PRR7 PDLIM7 NSD1 FAM193B DDX41 SLC34A1 TMED9 PRELID1 RGS14

Column: pmed.1002201.s013.xlsx-allSamples_amplification-1q32_2
Caption: HR−/HER2− samples in order to control for disease subtypes. Focal peaks are listed in **S4 Table**  Gistic2 results.(XLSX)  Click here for additional data file
Genes (21): CAMK1G CD55 PFKFB2 IL20 C4BPA FCAMR CR2 MAPKAPK2 PLXNA2 CD34 IL10 CD46 IL19 IL24 PIGR C1orf116 CR1L CR1 YOD1 FCMR C4BPB

Column: pmed.1002201.s013.xlsx-allSamples_amplification-1q42_13
Caption: HR−/HER2− samples in order to control for disease subtypes. Focal peaks are listed in **S4 Table**  Gistic2 results.(XLSX)  Click here for additional data file
Genes (5): IBA57 C1orf35 MRPL55 GJC2 GUK1

Column: pmed.1002201.s013.xlsx-allSamples_amplification-7q21_3
Caption: HR−/HER2− samples in order to control for disease subtypes. Focal peaks are listed in **S4 Table**  Gistic2 results.(XLSX)  Click here for additional data file
Genes (11): SAMD9 GNGT1 BET1 SAMD9L GNG11 TFPI2 HEPACAM2 VPS50 CALCR COL1A2 CDK6

Column: pmed.1002201.s013.xlsx-allSamples_amplification-17q24_2_1
Caption: HR−/HER2− samples in order to control for disease subtypes. Focal peaks are listed in **S4 Table**  Gistic2 results.(XLSX)  Click here for additional data file
Genes (6): PITPNC1 PSMD12 HELZ CACNG1 CACNG4 CACNG5

Column: pmed.1002201.s013.xlsx-allSamples_amplification-19q13_2
Caption: HR−/HER2− samples in order to control for disease subtypes. Focal peaks are listed in **S4 Table**  Gistic2 results.(XLSX)  Click here for additional data file
Genes (38): GMFG LRFN1 EID2B PAF1 PLEKHG2 ZNF780A ZNF780B AKT2 ZFP36 IFNL3 LEUTX CLC TIMM50 SELENOV FCGBP PAK4 SAMD4B TTC9B SUPT5H LGALS13 SYCN RPS16 C19orf47 DYRK1B IFNL2 MED29 IFNL1 ACP7 ZNF546 EID2 CCNP DLL3 MAP3K10 NCCRP1 LGALS14 PSMC4 LGALS16 FBL

Column: pmed.1002201.s013.xlsx-allSamples_amplification-1q23_2
Caption: HR−/HER2− samples in order to control for disease subtypes. Focal peaks are listed in **S4 Table**  Gistic2 results.(XLSX)  Click here for additional data file
Genes (39): ACKR1 OR10K1 AIM2 MNDA SLAMF8 CD1E OR6K2 IFI16 OR6N2 OR6N1 OR10J1 CRP ATP1A2 CFAP45 IGSF8 SLAMF9 KCNJ9 PIGM OR10T2 DUSP23 SPTA1 OR10R2 OR6Y1 OR6K6 VSIG8 FCER1A APCS TAGLN2 IGSF9 CADM3 FCRL6 PYHIN1 OR10J5 OR10K2 OR10Z1 OR10X1 KCNJ10 OR6K3 OR6P1

Column: pmed.1002201.s013.xlsx-allSamples_amplification-10q21_2
Caption: HR−/HER2− samples in order to control for disease subtypes. Focal peaks are listed in **S4 Table**  Gistic2 results.(XLSX)  Click here for additional data file
Genes (6): RHOBTB1 CDK1 CABCOCO1 TMEM26 ARID5B ANK3

Column: pmed.1002201.s013.xlsx-allSamples_amplification-1q21_2; pmed.1002201.s013.xlsx-HR-HER2-_amplification-1q21_2
Caption: HR−/HER2− samples in order to control for disease subtypes. Focal peaks are listed in **S4 Table**  Gistic2 results.(XLSX)  Click here for additional data file
Genes (14): FCGR1A H3C13 H2BC21 H4C15 H2AC19 H2AC20 H3C15 H2AC21 H4C14 H2AC18 H2BC18 SV2A BOLA1 H3C14

Column: pmed.1002201.s013.xlsx-allSamples_amplification-7p21_1; pmed.1002201.s013.xlsx-HR_HER2-_amplification-7p21_1
Caption: HR−/HER2− samples in order to control for disease subtypes. Focal peaks are listed in **S4 Table**  Gistic2 results.(XLSX)  Click here for additional data file
Genes (9): TWIST1 ITGB8 HDAC9 TMEM196 MACC1 PRPS1L1 FERD3L SNX13 POLR1F

Column: pmed.1002201.s013.xlsx-allSamples_amplification-1q21_3_1
Caption: HR−/HER2− samples in order to control for disease subtypes. Focal peaks are listed in **S4 Table**  Gistic2 results.(XLSX)  Click here for additional data file
Genes (24): IVL LCE2C KPLCE LCE1A SMCP LCE3B LCE3C LCE3D LCE2D CRCT1 LCE2B LCE4A LCE5A LCE3E CRNN LCE1B LCE1E LCE3A LCE1F KPRP LCE6A LCE1D LCE2A LCE1C

Column: pmed.1002201.s013.xlsx-allSamples_amplification-4q13_3
Caption: HR−/HER2− samples in order to control for disease subtypes. Focal peaks are listed in **S4 Table**  Gistic2 results.(XLSX)  Click here for additional data file
Genes (15): CXCL5 CXCL6 CXCL2 PF4 MTHFD2L CXCL3 AFP PF4V1 PPBP RASSF6 AFM CXCL1 ALB ANKRD17 CXCL8

Column: pmed.1002201.s013.xlsx-allSamples_amplification-6p12_1; pmed.1002201.s013.xlsx-HR_HER2-_amplification-6p12_1
Caption: HR−/HER2− samples in order to control for disease subtypes. Focal peaks are listed in **S4 Table**  Gistic2 results.(XLSX)  Click here for additional data file
Genes (10): TINAG LRRC1 GFRAL HCRTR2 HMGCLL1 COL21A1 BMP5 DST MLIP SACK1B

Column: pmed.1002201.s013.xlsx-allSamples_amplification-12q21_31; pmed.1002201.s013.xlsx-HR_HER2-_amplification-12q21_31
Caption: HR−/HER2− samples in order to control for disease subtypes. Focal peaks are listed in **S4 Table**  Gistic2 results.(XLSX)  Click here for additional data file
Genes (9): LRRIQ1 TMTC2 ALX1 ZC3H11D TSPAN19 RASSF9 SLC6A15 NTS MGAT4C

Column: pmed.1002201.s013.xlsx-allSamples_amplification-20p12_2
Caption: HR−/HER2− samples in order to control for disease subtypes. Focal peaks are listed in **S4 Table**  Gistic2 results.(XLSX)  Click here for additional data file
Genes (15): MKKS SNAP25 PLCB1 BMP2 SLX4IP TMX4 FERMT1 HAO1 ANKEF1 PLCB4 SPTLC3 PAK5 BTBD3 JAG1 LAMP5

Column: pmed.1002201.s013.xlsx-allSamples_amplification-14q11_2_1
Caption: HR−/HER2− samples in order to control for disease subtypes. Focal peaks are listed in **S4 Table**  Gistic2 results.(XLSX)  Click here for additional data file
Genes (12): OR4K2 OR4K14 OR4Q3 POTEG OR4K5 OR11H2 POTEM OR4K1 OR4N2 OR4M1 OR4K15 OR11H12

Column: pmed.1002201.s013.xlsx-allSamples_amplification-12q21_1
Caption: HR−/HER2− samples in order to control for disease subtypes. Focal peaks are listed in **S4 Table**  Gistic2 results.(XLSX)  Click here for additional data file
Genes (5): TRHDE KCNC2 CAPS2 GLIPR1L1 ATXN7L3B

Column: pmed.1002201.s013.xlsx-allSamples_amplification-20q13_13
Caption: HR−/HER2− samples in order to control for disease subtypes. Focal peaks are listed in **S4 Table**  Gistic2 results.(XLSX)  Click here for additional data file
Genes (5): PTPN1 PEDS1-UBE2V1 PEDS1 UBE2V1 CEBPB

Column: pmed.1002201.s013.xlsx-allSamples_amplification-17q25_3_1
Caption: HR−/HER2− samples in order to control for disease subtypes. Focal peaks are listed in **S4 Table**  Gistic2 results.(XLSX)  Click here for additional data file
Genes (6): DCXR ASPSCR1 LRRC45 RAC3 RFNG GPS1

Column: pmed.1002201.s013.xlsx-allSamples_amplification-12q12; pmed.1002201.s013.xlsx-HR_HER2-_amplification-12q12
Caption: HR−/HER2− samples in order to control for disease subtypes. Focal peaks are listed in **S4 Table**  Gistic2 results.(XLSX)  Click here for additional data file
Genes (13): PKP2 REDIC1 PDZRN4 GXYLT1 KIF21A SLC2A13 ABCD2 SYT10 CNTN1 ALG10 ALG10B CPNE8 LRRK2

Column: pmed.1002201.s013.xlsx-allSamples_amplification-1q31_2
Caption: HR−/HER2− samples in order to control for disease subtypes. Focal peaks are listed in **S4 Table**  Gistic2 results.(XLSX)  Click here for additional data file
Genes (6): RGS18 RGS1 PLA2G4A RGS21 BRINP3 RGS13

Column: pmed.1002201.s013.xlsx-allSamples_amplification-12p12_2; pmed.1002201.s013.xlsx-HR_HER2-_amplification-12p12_1
Caption: HR−/HER2− samples in order to control for disease subtypes. Focal peaks are listed in **S4 Table**  Gistic2 results.(XLSX)  Click here for additional data file
Genes (21): IAPP GYS2 BCAT1 LDHB SOX5 KCNJ8 GOLT1B ST8SIA1 ABCC9 AEBP2 ETNK1 PYROXD1 CMAS SLCO1A2 SPX RECQL SLCO1B1 C2CD5 PDE3A SLCO1C1 SLCO1B3

Column: pmed.1002201.s013.xlsx-allSamples_amplification-17q25_1
Caption: HR−/HER2− samples in order to control for disease subtypes. Focal peaks are listed in **S4 Table**  Gistic2 results.(XLSX)  Click here for additional data file
Genes (40): ST6GALNAC2 UBE2O QRICH2 UNK SAP30BP ZACN PRCD CASKIN2 TRIM65 ACOX1 RHBDF2 ERLN RECQL5 WBP2 RNF157 MRPL38 LLGL2 FOXJ1 CDK3 ITGB4 TMEM94 TSEN54 MYO15B TRIM47 AANAT EXOC7 GALK1 PRPSAP1 SPHK1 CYGB FBF1 TEN1 UNC13D EVPL SRP68 GRB2 GALR2 SMIM5 H3-3B UBALD2

Column: pmed.1002201.s013.xlsx-allSamples_amplification-1p32_1
Caption: HR−/HER2− samples in order to control for disease subtypes. Focal peaks are listed in **S4 Table**  Gistic2 results.(XLSX)  Click here for additional data file
Genes (6): NFIA CYP2J2 TM2D1 C1orf87 HOOK1 FGGY

Column: pmed.1002201.s013.xlsx-allSamples_amplification-13q33_3
Caption: HR−/HER2− samples in order to control for disease subtypes. Focal peaks are listed in **S4 Table**  Gistic2 results.(XLSX)  Click here for additional data file
Genes (45): PROZ SPACA7 IRS2 ATP11A TNFSF13B COL4A1 RASA3 COL4A2 ING1 SOX1 CUL4A ERCC5 EFNB2 CARS2 ARGLU1 ANKRD10 SLC10A2 GRTP1 ADPRHL1 NALF1 RAB20 DAOA CDC16 ABHD13 PCID2 LAMP1 GRK1 CHAMP1 NAXD TUBGCP3 BIVM-ERCC5 LIG4 TMEM255B MYO16 DCUN1D2 MCF2L SLC9D1 GAS6 TEX29 F10 F7 ARHGEF7 ATP4B TFDP1 UPF3A

Column: pmed.1002201.s013.xlsx-allSamples_amplification-18q12_1
Caption: HR−/HER2− samples in order to control for disease subtypes. Focal peaks are listed in **S4 Table**  Gistic2 results.(XLSX)  Click here for additional data file
Genes (7): DSC1 DSG4 CDH2 DSG3 DSC2 DSC3 DSG1

Column: pmed.1002201.s013.xlsx-allSamples_amplification-5p15_33
Caption: HR−/HER2− samples in order to control for disease subtypes. Focal peaks are listed in **S4 Table**  Gistic2 results.(XLSX)  Click here for additional data file
Genes (40): MED10 LRRC14B TERT SRD5A1 CFAP90 LPCAT1 CEP72 TRIP13 BRD9 NDUFS6 ADCY2 FASTKD3 TAS2R1 ZDHHC11 NSUN2 TENT4A MTRR CCDC127 MRPL36 EXOC3 PDCD6 TPPP UBE2QL1 SLC9A3 PLEKHG4B SLC6A3 SDHA ICE1 CLPTM1L ATPSCKMT IRX4 SLC6A18 SLC12A7 ADAMTS16 NKD2 AHRR IRX1 IRX2 SEMA5A SLC6A19

Column: pmed.1002201.s013.xlsx-allSamples_amplification-19p13_12
Caption: HR−/HER2− samples in order to control for disease subtypes. Focal peaks are listed in **S4 Table**  Gistic2 results.(XLSX)  Click here for additional data file
Genes (10): TEKTL1 AKAP8 OR1I1 EPHX3 NOTCH3 SYDE1 CASP14 SLC1A6 BRD4 HACL2

Column: pmed.1002201.s013.xlsx-allSamples_amplification-8q22_2
Caption: HR−/HER2− samples in order to control for disease subtypes. Focal peaks are listed in **S4 Table**  Gistic2 results.(XLSX)  Click here for additional data file
Genes (9): SNX31 RGS22 RNF19A POLR2K SPAG1 ANKRD46 COX6C FBXO43 VPS13B

Column: pmed.1002201.s013.xlsx-allSamples_amplification-3p12_1
Caption: HR−/HER2− samples in order to control for disease subtypes. Focal peaks are listed in **S4 Table**  Gistic2 results.(XLSX)  Click here for additional data file
Genes (14): ROBO1 VGLL3 CHMP2B CGGBP1 EPHA3 POU1F1 GBE1 ZNF654 HTR1F C3orf38 PROS1 ROBO2 ZNF717 CADM2

Column: pmed.1002201.s013.xlsx-allSamples_amplification-7p14_3
Caption: HR−/HER2− samples in order to control for disease subtypes. Focal peaks are listed in **S4 Table**  Gistic2 results.(XLSX)  Click here for additional data file
Genes (5): NEUROD6 ADCYAP1R1 PDE1C ITPRID1 PPP1R17

Column: pmed.1002201.s013.xlsx-allSamples_amplification-7q21_12
Caption: HR−/HER2− samples in order to control for disease subtypes. Focal peaks are listed in **S4 Table**  Gistic2 results.(XLSX)  Click here for additional data file
Genes (30): SLC25A40 DMTF1 DBF4 GTPBP10 CFAP69 ABCB4 SEMA3A ELAPOR2 SEMA3D SEMA3E PCLO STEAP1 MAGI2 SRI SEMA3C ABCB1 CD36 ZNF804B GNAT3 STEAP4 CROT HGF RUNDC3B TEX47 STEAP2 ADAM22 TMEM243 GRM3 GNAI1 CACNA2D1

Column: pmed.1002201.s013.xlsx-allSamples_amplification-4q32_1
Caption: HR−/HER2− samples in order to control for disease subtypes. Focal peaks are listed in **S4 Table**  Gistic2 results.(XLSX)  Click here for additional data file
Genes (24): TMEM131L PLRG1 SFRP2 GUCY1B1 TDO2 GLRB ASIC5 GUCY1A1 TMEM144 NPY2R FGA DCHS2 LRAT FGG PDGFC CTSO MAP9 RXFP1 GASK1B TLR2 FGB GRIA2 RBM46 RNF175

Column: pmed.1002201.s013.xlsx-allSamples_amplification-9p24_2
Caption: HR−/HER2− samples in order to control for disease subtypes. Focal peaks are listed in **S4 Table**  Gistic2 results.(XLSX)  Click here for additional data file
Genes (8): SMARCA2 GLIS3 KCNV2 RFX3 PUM3 SLC1A1 DMRT2 VLDLR

Column: pmed.1002201.s013.xlsx-allSamples_amplification-2p25_3; pmed.1002201.s013.xlsx-HR-HER2-_amplification-2p25_3
Caption: HR−/HER2− samples in order to control for disease subtypes. Focal peaks are listed in **S4 Table**  Gistic2 results.(XLSX)  Click here for additional data file
Genes (6): ACP1 SH3YL1 FAM110C ALKAL2 SNTG2 TMEM18

Column: pmed.1002201.s013.xlsx-allSamples_amplification-3q23
Caption: HR−/HER2− samples in order to control for disease subtypes. Focal peaks are listed in **S4 Table**  Gistic2 results.(XLSX)  Click here for additional data file
Genes (10): SPSB4 RBP2 CLSTN2 PXYLP1 TRIM42 COPB2 RBP1 NMNAT3 ZBTB38 SLC25A36

Column: pmed.1002201.s013.xlsx-allSamples_amplification-1p31_1
Caption: HR−/HER2− samples in order to control for disease subtypes. Focal peaks are listed in **S4 Table**  Gistic2 results.(XLSX)  Click here for additional data file
Genes (11): SLC44A5 NEGR1 CRYZ LRRIQ3 TYW3 ZRANB2 ERICH3 TNNI3K LHX8 FPGT-TNNI3K FPGT

Column: pmed.1002201.s013.xlsx-allSamples_amplification-16p13_3_1
Caption: HR−/HER2− samples in order to control for disease subtypes. Focal peaks are listed in **S4 Table**  Gistic2 results.(XLSX)  Click here for additional data file
Genes (20): GLIS2 NMRAL1 ANKS3 MGRN1 PAM16 VASN ROGDI TFAP4 HMOX2 UBALD1 DNAJA3 CORO7 CORO7-PAM16 C16orf96 SRL GLYR1 NUDT16L1 ZNF500 DNAAF8 CDIP1

Column: pmed.1002201.s013.xlsx-HR_HER2-_amplification-11q14_1
Caption: HR−/HER2− samples in order to control for disease subtypes. Focal peaks are listed in **S4 Table**  Gistic2 results.(XLSX)  Click here for additional data file
Genes (6): AAMDC RSF1 AQP11 INTS4 PAK1 CLNS1A

Column: pmed.1002201.s013.xlsx-HR_HER2-_amplification-11q13_2
Caption: HR−/HER2− samples in order to control for disease subtypes. Focal peaks are listed in **S4 Table**  Gistic2 results.(XLSX)  Click here for additional data file
Genes (5): GRK2 POLD4 SSH3 KDM2A ANKRD13D

Column: pmed.1002201.s013.xlsx-HR_HER2-_amplification-11p13_1
Caption: HR−/HER2− samples in order to control for disease subtypes. Focal peaks are listed in **S4 Table**  Gistic2 results.(XLSX)  Click here for additional data file
Genes (9): TRIM44 SLC1A2 FJX1 APIP PDHX EHF PAMR1 CD44 ELF5

Column: pmed.1002201.s013.xlsx-HR_HER2-_amplification-3q26_2
Caption: HR−/HER2− samples in order to control for disease subtypes. Focal peaks are listed in **S4 Table**  Gistic2 results.(XLSX)  Click here for additional data file
Genes (12): ACTRT3 PDCD10 SERPINI2 SERPINI1 SLITRK3 ZBBX MECOM SI GOLIM4 OTOL1 WDR49 BCHE

Column: pmed.1002201.s013.xlsx-HR_HER2-_amplification-17q11_2
Caption: HR−/HER2− samples in order to control for disease subtypes. Focal peaks are listed in **S4 Table**  Gistic2 results.(XLSX)  Click here for additional data file
Genes (36): SARM1 SEBOX NLK RAB34 FLOT2 VTN RSKR NEK8 TMEM97 TLCD1 BLTP2 PHF12 ERAL1 SDF2 PIPOX IFT20 PIGS MYO18A UNC119 VMA12 FOXN1 CRYBA1 SLC13A2 ALDOC TRAF4 LYRM9 SEZ6 SUPT6H SPAG5 TNFAIP1 RPL23A DHRS13 SLC46A1 POLDIP2 FAM222B PROCA1

Column: pmed.1002201.s013.xlsx-HR_HER2-_amplification-1q32_2
Caption: HR−/HER2− samples in order to control for disease subtypes. Focal peaks are listed in **S4 Table**  Gistic2 results.(XLSX)  Click here for additional data file
Genes (19): CR2 IL19 IL20 CR1L C4BPB PFKFB2 CD46 FCMR CR1 CD34 CD55 PLXNA2 IL24 FCAMR YOD1 PIGR C4BPA IL10 C1orf116

Column: pmed.1002201.s013.xlsx-HR_HER2-_amplification-8q12_3
Caption: HR−/HER2− samples in order to control for disease subtypes. Focal peaks are listed in **S4 Table**  Gistic2 results.(XLSX)  Click here for additional data file
Genes (5): CLVS1 CHD7 NKAIN3 ASPH RAB2A

Column: pmed.1002201.s013.xlsx-HR_HER2-_amplification-12q15_1
Caption: HR−/HER2− samples in order to control for disease subtypes. Focal peaks are listed in **S4 Table**  Gistic2 results.(XLSX)  Click here for additional data file
Genes (7): GRIP1 CAND1 DYRK2 SAXO6 IL22 IL26 IFNG

Column: pmed.1002201.s013.xlsx-HR_HER2-_amplification-1q21_2
Caption: HR−/HER2− samples in order to control for disease subtypes. Focal peaks are listed in **S4 Table**  Gistic2 results.(XLSX)  Click here for additional data file
Genes (10): GPHRA CHD1L NBPF11 GPHRB PRKAB2 BCL9 FMO5 GJA5 GJA8 ACP6

Column: pmed.1002201.s013.xlsx-HR_HER2-_amplification-20q13_13_1
Caption: HR−/HER2− samples in order to control for disease subtypes. Focal peaks are listed in **S4 Table**  Gistic2 results.(XLSX)  Click here for additional data file
Genes (6): CEBPB PTPN1 SNAI1 PEDS1 PEDS1-UBE2V1 UBE2V1

Column: pmed.1002201.s013.xlsx-HR_HER2-_amplification-17q22_1
Caption: HR−/HER2− samples in order to control for disease subtypes. Focal peaks are listed in **S4 Table**  Gistic2 results.(XLSX)  Click here for additional data file
Genes (5): SEPTIN4 MTMR4 TEX14 RNF43 HSF5

Column: pmed.1002201.s013.xlsx-HR_HER2-_amplification-17q25_3
Caption: HR−/HER2− samples in order to control for disease subtypes. Focal peaks are listed in **S4 Table**  Gistic2 results.(XLSX)  Click here for additional data file
Genes (5): CBX2 CBX4 TBC1D16 ENPP7 CBX8

Column: pmed.1002201.s013.xlsx-HR_HER2-_amplification-5p15_33
Caption: HR−/HER2− samples in order to control for disease subtypes. Focal peaks are listed in **S4 Table**  Gistic2 results.(XLSX)  Click here for additional data file
Genes (31): TERT ZDHHC11 SLC6A19 IRX1 MED10 MRPL36 CLPTM1L ICE1 NDUFS6 UBE2QL1 ATPSCKMT LPCAT1 SLC12A7 SEMA5A MTRR ADCY2 FASTKD3 BRD9 TPPP SLC6A3 IRX2 ADAMTS16 SLC6A18 TAS2R1 NKD2 TRIP13 CFAP90 IRX4 TENT4A SRD5A1 NSUN2

Column: pmed.1002201.s013.xlsx-HR_HER2-_amplification-1q23_2
Caption: HR−/HER2− samples in order to control for disease subtypes. Focal peaks are listed in **S4 Table**  Gistic2 results.(XLSX)  Click here for additional data file
Genes (27): OR6Y1 SPTA1 OR10J1 OR6K2 OR10J5 CRP OR10T2 PYHIN1 OR10R2 ACKR1 AIM2 DUSP23 OR6N2 OR10K2 MNDA IFI16 FCER1A OR10Z1 CADM3 OR10K1 OR6K6 CD1E OR6K3 OR6P1 OR10X1 OR6N1 APCS

Column: pmed.1002201.s013.xlsx-HR_HER2-_amplification-8q24_22
Caption: HR−/HER2− samples in order to control for disease subtypes. Focal peaks are listed in **S4 Table**  Gistic2 results.(XLSX)  Click here for additional data file
Genes (8): NDRG1 ST3GAL1 TG TMEM71 CCN4 ZFAT PHF20L1 SLA

Column: pmed.1002201.s013.xlsx-HR_HER2-_amplification-17q25_1
Caption: HR−/HER2− samples in order to control for disease subtypes. Focal peaks are listed in **S4 Table**  Gistic2 results.(XLSX)  Click here for additional data file
Genes (32): UBALD2 CDK3 FOXJ1 H3-3B GALR2 ZACN ERLN SMIM5 TSEN54 TRIM47 ITGB4 UNK LLGL2 SAP30BP EXOC7 TEN1 MRPL38 FBF1 WBP2 ACOX1 CASKIN2 MYO15B TRIM65 GRB2 SRP68 RECQL5 RNF157 GALK1 TMEM94 UNC13D QRICH2 EVPL

Column: pmed.1002201.s013.xlsx-HR_HER2-_amplification-11q13_2_2
Caption: HR−/HER2− samples in order to control for disease subtypes. Focal peaks are listed in **S4 Table**  Gistic2 results.(XLSX)  Click here for additional data file
Genes (9): RAB1B KLC2 PACS1 CNIH2 BRMS1 YIF1A CD248 TMEM151A RIN1

Column: pmed.1002201.s013.xlsx-HR_HER2-_amplification-6q23_3
Caption: HR−/HER2− samples in order to control for disease subtypes. Focal peaks are listed in **S4 Table**  Gistic2 results.(XLSX)  Click here for additional data file
Genes (8): TNFAIP3 HEBP2 IFNGR1 OLIG3 NHSL1 PBOV1 PERP ARFGEF3

Column: pmed.1002201.s013.xlsx-HR_HER2-_amplification-12q14_1
Caption: HR−/HER2− samples in order to control for disease subtypes. Focal peaks are listed in **S4 Table**  Gistic2 results.(XLSX)  Click here for additional data file
Genes (8): METTL1 MARCHF9 EEF1AKMT3 TSPAN31 AGAP2 CYP27B1 OS9 CDK4

Column: pmed.1002201.s013.xlsx-HR_HER2-_amplification-1q22
Caption: HR−/HER2− samples in order to control for disease subtypes. Focal peaks are listed in **S4 Table**  Gistic2 results.(XLSX)  Click here for additional data file
Genes (29): SHC1 TRIM46 DCST1 EFNA1 FLAD1 SCAMP3 PBXIP1 ENTREP3 CKS1B ADAM15 SLC50A1 FDPS KRTCAP2 HCN3 LENEP MTX1 RUSC1 THBS3 EFNA4 PKLR PMVK GBA1 EFNA3 DPM3 CLK2 PYGO2 MUC1 DCST2 ZBTB7B

Column: pmed.1002201.s013.xlsx-HR_HER2-_amplification-22q13_33
Caption: HR−/HER2− samples in order to control for disease subtypes. Focal peaks are listed in **S4 Table**  Gistic2 results.(XLSX)  Click here for additional data file
Genes (6): PIM3 CRELD2 IL17REL ZBED4 ALG12 BRD1

Column: pmed.1002201.s013.xlsx-HR_HER2-_amplification-12q21_1
Caption: HR−/HER2− samples in order to control for disease subtypes. Focal peaks are listed in **S4 Table**  Gistic2 results.(XLSX)  Click here for additional data file
Genes (6): GLIPR1L1 ATXN7L3B CAPS2 KCNC2 GLIPR1L2 TRHDE

Column: pmed.1002201.s013.xlsx-HR_HER2-_amplification-4q13_3
Caption: HR−/HER2− samples in order to control for disease subtypes. Focal peaks are listed in **S4 Table**  Gistic2 results.(XLSX)  Click here for additional data file
Genes (20): CXCL1 ANKRD17 PARM1 MTHFD2L PF4V1 AFP CXCL8 CXCL5 CXCL2 EREG BTC AFM EPGN RASSF6 ALB PF4 PPBP CXCL6 AREG CXCL3

Column: pmed.1002201.s013.xlsx-HR_HER2-_amplification-8q21_3
Caption: HR−/HER2− samples in order to control for disease subtypes. Focal peaks are listed in **S4 Table**  Gistic2 results.(XLSX)  Click here for additional data file
Genes (15): OSGIN2 DECR1 NECAB1 RUNX1T1 TMEM64 LRRC69 CIBAR1 PIP4P2 TRIQK SLC26A7 NBN RIPK2 OTUD6B MMP16 CALB1

Column: pmed.1002201.s013.xlsx-HR_HER2-_amplification-1q21_3_1
Caption: HR−/HER2− samples in order to control for disease subtypes. Focal peaks are listed in **S4 Table**  Gistic2 results.(XLSX)  Click here for additional data file
Genes (36): LCE2B LCE2A IVL LCE2C SMCP LCE5A SPRR2F LCE3D SPRR4 SPRR2A SPRR2E CRNN LCE1B SPRR3 LCE3A SPRR2G KPRP LCE1E LCE1F LELP1 SPRR1A LCE4A SPRR2D LCE3C CRCT1 LCE1D LCE1C LCE1A LCE3E PRR9 KPLCE LCE6A LCE3B SPRR2B LCE2D SPRR1B

Column: pmed.1002201.s013.xlsx-HR_HER2-_amplification-7q21_3
Caption: HR−/HER2− samples in order to control for disease subtypes. Focal peaks are listed in **S4 Table**  Gistic2 results.(XLSX)  Click here for additional data file
Genes (12): CASD1 GNG11 CDK6 GNGT1 TFPI2 BET1 SAMD9 COL1A2 SAMD9L VPS50 HEPACAM2 CALCR

Column: pmed.1002201.s013.xlsx-HR_HER2-_amplification-17q21_33_1
Caption: HR−/HER2− samples in order to control for disease subtypes. Focal peaks are listed in **S4 Table**  Gistic2 results.(XLSX)  Click here for additional data file
Genes (36): EME1 SLC35B1 MYCBPAP B4GALNT2 FAM117A SAMD14 KAT7 ABCC3 DLX3 NGFR COL1A1 PHB1 NXPH3 TMEM92 LRRC59 SPOP ANKRD40 CHAD ZNF652 IGF2BP1 CACNA1G XYLT2 ITGA3 PPP1R9B SGCA RSAD1 ACSF2 GNGT2 ABI3 SPATA20 DLX4 EPN3 TAC4 PDK2 PHOSPHO1 MRPL27

Column: pmed.1002201.s013.xlsx-HR_HER2-_amplification-7p14_3
Caption: HR−/HER2− samples in order to control for disease subtypes. Focal peaks are listed in **S4 Table**  Gistic2 results.(XLSX)  Click here for additional data file
Genes (6): ITPRID1 PPP1R17 LSM5 PDE1C ADCYAP1R1 NEUROD6

Column: pmed.1002201.s013.xlsx-HR_HER2-_amplification-18p11_21
Caption: HR−/HER2− samples in order to control for disease subtypes. Focal peaks are listed in **S4 Table**  Gistic2 results.(XLSX)  Click here for additional data file
Genes (17): AFG3L2 MC2R PTPN2 ROCK1 ZNF519 PSMG2 ANKRD30B MC5R CEP192 SEH1L LDLRAD4 PRELID3A MIMS1 RNMT SPIRE1 CEP76 POTEC

Column: pmed.1002201.s013.xlsx-HR_HER2-_amplification-16q12_2
Caption: HR−/HER2− samples in order to control for disease subtypes. Focal peaks are listed in **S4 Table**  Gistic2 results.(XLSX)  Click here for additional data file
Genes (7): FTO IRX3 TOX3 RPGRIP1L RBL2 CHD9 AKTIP

Column: pmed.1002201.s013.xlsx-HR_HER2-_amplification-1q42_13
Caption: HR−/HER2− samples in order to control for disease subtypes. Focal peaks are listed in **S4 Table**  Gistic2 results.(XLSX)  Click here for additional data file
Genes (21): OBSCN ZNF678 SNAP47 ARF1 COQ8A RNF187 WNT3A IBA57 JMJD4 PRSS38 C1orf35 H2AC25 GJC2 WNT9A H3-4 TRIM17 CDC42BPA GUK1 MRPL55 H2BC26 TRIM11

Column: pmed.1002201.s013.xlsx-HR_HER2-_amplification-13q12_3
Caption: HR−/HER2− samples in order to control for disease subtypes. Focal peaks are listed in **S4 Table**  Gistic2 results.(XLSX)  Click here for additional data file
Genes (10): FLT1 POMP SLC46A3 USPL1 HMGB1 MTUS2 PAN3 SLC7A1 UBL3 KATNAL1
